Source: Rummagene, which extracts columns of genes from supplementary tables. Genes are given as human symbols even where the study used another organism, and not in the table's order.

Genes (38): CXCL9 IRF1 JAK1 TNF TLR8 IFIH1 TLR4 IFNL1 STAT1 HLA-DPA1 STAT3 CD40 ICAM1 MYD88 CD209 HLA-C CD80 SARM1 CXCL10 IL27 IL18 CD14 CD38 IFNL2 IRF3 HLA-A TLR7 TICAM1 PDCD1LG2 IRF7 TLR3 IL6 HLA-DQB1 HLA-B SOCS1 IL10 CD274 CD86
Column: ppat.1001336.s003.doc-0-Gene_Symbol
Caption: genes (the full gene names and the NCBI gene reference numbers are provided in **Table S1**)  Genes analyzed for transcription by QRT-PCR using microfluidic gene card. The gene expression results are depicted in figure 7.(0.09 MB DOC)  Click here for additional data file

Paper: PMC3080852
